Source: Rummagene, which extracts columns of genes from supplementary tables. Genes are given as human symbols even where the study used another organism, and not in the table's order.

Genes (408): AAMDC, ABLIM3, ACOT13, ACTA2, ACTB, AK1, ANK1, ANXA2, AP2B1, AP2S1, AP3S1, ARPC1A, ARPC1B, ARPC3, ASIC4, ASPH, ATOX1, ATP5F1E, ATP5MC3, ATP5MF, ATP5MG, ATP5PD, ATP5PF, BANF1, BCL7C, BGN, BIN1, BLCAP, BRI3, BTG1, BZW2, C12orf57, CACNB1, CALD1, CALM2, CAP1, CAPG, CAPNS1, CAV1, CCDC80, CCND1, CCNI, CCT4, CCT5, CD248, CDC37, CFDP1, CHCHD7, CHRNA1, CIRBP, CKLF, CLDN5, CLTA, CLTB, COA6, COL3A1, COL4A1, COL5A3, COL6A3, COL8A1, COMMD1, COMMD6, COMMD8, COPS8, COPZ1, COTL1, COX5B, COX6A1, COX6A2, COX6B1, COX6C, COX7A2, COX7C, COX8A, COXFA4, CRABP2, CRIP2, CTSC, CYBA, DAD1, DAP, DBI, DDT, DDX39A, DES, DHX29, DLC1, DMPK, DNAJC15, DPM1, DPM3, DTYMK, DYNLRB1, DYNLT1, EEF1A1, EEF1B2, EEF1D, EEF1E1, EIF1AY, EIF2AK4, EIF3E, EIF3J, EIF6, ELOB, EMC4, EMP3, ENO1, ESD, EVA1B, F13A1, FAM162A, FAU, FBLN5, FBN1, FEZ2, FHL2, FITM1, FKBP11, FKBP14, FN1, FRG1, FSTL1, FTH1, FXYD5, GATD3, GLIPR1, GLIPR2, GNG11, GOPC, GSTM3, GSTO1, GSTP1, GTF3A, GTPBP4, H2AJ, H3-3A, H4C3, HEBP1, HES6, HIF1A, HIKESHI, HSBP1, HSPB7, HSPD1, HSPE1, IFITM2, IFITM3, IGFBP4, IGFBP5, IGFBP6, IGFBP7, IKBIP, IMPDH1, INAFM1, ISG15, ITGA5, ITGA7, ITGB1, ITM2B, KDELR3, KRTCAP2, LAMA4, LDHA, LGALS1, LGALS3, LOX, LSM7, LSP1, LTAP1, MAP1B, MCFD2, MCTS1, MEA1, MEF2C, METTL26, MGST1, MICOS10, MLEC, MPZL1, MRAS, MRPL13, MRPL20, MRPL21, MRPL24, MRPL51, MRPL52, MRPL54, MRPS18C, MRPS21, MT-ATP6, MT-CO1, MT-CO3, MT-CYB, MT-ND1, MT-ND2, MT-ND4, MT-ND5, MT1E, MT2A, MTHFD2, MYBPC1, MYH7B, MYL1, MYL12A, MYL6, MYOM1, MZT2A, NACA2, NCAM1, NDUFA1, NDUFA12, NDUFA13, NDUFA2, NDUFA3, NDUFA6, NDUFAF2, NDUFB1, NDUFB11, NDUFB3, NDUFB4, NDUFB6, NDUFS2, NDUFS3, NDUFS4, NDUFS5, NDUFS7, NEB, NME1, NME2, NOC2L, NOL7, NPM1, NT5DC2, NUCKS1, NUDC, NUDT1, OAZ1, OLFM2, ORMDL2, OST4, OSTC, PABPC1, PCOLCE, PDGFRB, PDHB, PDLIM2, PDLIM3, PET100, PFDN2, PGAM1, PGK1, PGPEP1L, PHLDA2, PHLDA3, PLAC9, PLOD2, POLD2, POLR2H, POLR2L, POSTN, PPA1, PPA2, PPIA, PPIB, PPP1R7, PQBP1, PRAF2, PRDX1, PRDX4, PRELID1, PRRC2C, PRSS23, PSMA5, PSMD13, PSME2, PTRHD1, PWP1, PXDN, PYCARD, RAB11A, RAB32, RAB40B, RAI14, RALBP1, RAMP1, RASSF4, RBM8A, RBX1, RCN1, RCN3, REEP3, REEP5, REXO2, RGS10, RHOC, RNPS1, RPA3, RPN1, RRAS, RRBP1, RSU1, RTCA, S100A10, S100A11, S100A13, S100A6, SAR1A, SDHB, SEC61B, SEC61G, SELENOM, SELENOW, SEPTIN9, SERF2, SERINC2, SERP1, SERPINE1, SERPINH1, SGCA, SGCD, SH2B2, SH3BGRL3, SHD, SHISA4, SIRT2, SKIC8, SLC25A1, SLC39A7, SLC40A1, SLIRP, SLN, SMAP1, SMYD3, SNRPD1, SNRPD2, SNRPE, SNRPF, SNRPG, SOHLH2, SON, SPCS1, SPCS3, SPHK1, SQLE, SRP72, SRPK3, SSB, SSBP1, SSR4, SSU72, STAC3, STRADB, SUB1, SYAP1, TAF11, TAGLN, TAGLN2, TGFB1I1, TGFBI, THEMIS2, TIMM17A, TIMP1, TLN1, TMA7, TMEM119, TMEM167A, TMEM18, TMEM208, TMEM256, TMEM258, TMEM38A, TMSB10, TMSB4X, TOMM5, TOMM7, TP53I3, TPM4, TRAPPC3, TRIOBP, TSPAN4, TSPO, TTN, TUBB, TUBB2A, TUBB4B, TXN, TXNDC17, UBA52, UBB, UBL5, UGDH, UGP2, UQCR11, UQCRH, UQCRHL, UQCRQ, USP14, UXT, VCAN, VIM, WIPF3, YBX1, YBX3, YWHAZ, ZCCHC17, ZNF106, ZNF385B, ZNF90
Column: NIHMS1739907-supplement-Supplementary_Table_4.xlsx-1_Differential_expression_genes-Gene_Symbol
Caption: genes were differentially expressed in Scissor+ cells over Scissor- cells, respectively (Fig. 5d and **Supplementary Table 4**)

Genes (291): AAMDC, ACOT13, ACTA2, ACTB, ANXA2, AP2S1, AP3S1, ARPC1A, ARPC1B, ARPC3, ASPH, ATOX1, ATP5F1E, ATP5MC3, ATP5MF, ATP5MG, ATP5PD, ATP5PF, BANF1, BCL7C, BGN, BZW2, C12orf57, CALD1, CALM2, CAP1, CAPG, CAPNS1, CAV1, CCDC80, CCND1, CCT4, CCT5, CD248, CDC37, CFDP1, CKLF, COA6, COL3A1, COL4A1, COL5A3, COL6A3, COL8A1, COMMD1, COMMD6, COMMD8, COPS8, COPZ1, COTL1, COX5B, COX6A1, COX6B1, COX6C, COX7A2, COX7C, COX8A, COXFA4, CRABP2, CTSC, CYBA, DAD1, DAP, DBI, DDT, DHX29, DLC1, DNAJC15, DPM1, DPM3, DTYMK, DYNLRB1, DYNLT1, EEF1B2, EEF1E1, EIF1AY, EIF2AK4, EIF3J, EIF6, ELOB, EMC4, EMP3, ENO1, ESD, EVA1B, FAM162A, FAU, FBLN5, FBN1, FHL2, FKBP11, FN1, FSTL1, FXYD5, GLIPR1, GLIPR2, GNG11, GSTM3, GSTO1, GSTP1, GTPBP4, H2AJ, H3-3A, H4C3, HEBP1, HIKESHI, HSBP1, HSPD1, HSPE1, IFITM2, IFITM3, IGFBP4, IGFBP6, IGFBP7, IKBIP, INAFM1, ISG15, ITGA5, ITGB1, ITM2B, KDELR3, KRTCAP2, LAMA4, LDHA, LGALS1, LGALS3, LOX, LSM7, MAP1B, MCTS1, MEA1, METTL26, MGST1, MICOS10, MPZL1, MRPL13, MRPL20, MRPL21, MRPL51, MRPL52, MRPL54, MRPS18C, MRPS21, MT1E, MT2A, MTHFD2, MYL12A, MYL6, MZT2A, NDUFA1, NDUFA12, NDUFA13, NDUFA2, NDUFA3, NDUFA6, NDUFAF2, NDUFB1, NDUFB11, NDUFB3, NDUFB4, NDUFB6, NDUFS2, NDUFS3, NDUFS4, NDUFS5, NDUFS7, NME1, NME2, NOL7, NPM1, NT5DC2, NUCKS1, NUDC, NUDT1, OLFM2, ORMDL2, OST4, OSTC, PCOLCE, PDGFRB, PDHB, PDLIM2, PET100, PFDN2, PGAM1, PGK1, PHLDA2, PLAC9, PLOD2, POLR2H, POLR2L, POSTN, PPA1, PPA2, PPIA, PPIB, PPP1R7, PRAF2, PRDX1, PRDX4, PRSS23, PSMA5, PSMD13, PSME2, PTRHD1, PXDN, PYCARD, RAB11A, RAB32, RAI14, RBM8A, RBX1, RCN1, RCN3, REEP3, REEP5, REXO2, RGS10, RHOC, RPA3, RRAS, RRBP1, RSU1, RTCA, S100A10, S100A11, S100A13, S100A6, SAR1A, SEC61B, SEC61G, SELENOM, SERF2, SERP1, SERPINE1, SERPINH1, SH3BGRL3, SKIC8, SLC25A1, SLIRP, SMYD3, SNRPD1, SNRPD2, SNRPE, SNRPF, SNRPG, SON, SPCS1, SPHK1, SQLE, SSB, SSBP1, SSR4, SUB1, TAGLN, TAGLN2, TGFB1I1, TGFBI, TIMM17A, TIMP1, TLN1, TMA7, TMEM119, TMEM167A, TMEM208, TMEM256, TMEM258, TMSB10, TMSB4X, TOMM5, TOMM7, TP53I3, TPM4, TRIOBP, TSPAN4, TSPO, TUBB, TUBB2A, TUBB4B, TXN, TXNDC17, UBA52, UBB, UBL5, UGDH, UQCR11, UQCRH, UQCRHL, UQCRQ, UXT, VCAN, VIM
Column: NIHMS1739907-supplement-Supplementary_Table_4.xlsx-2_Signature_genes-FSHD_molecular_signature_genes
Caption: genes were differentially expressed in Scissor+ cells over Scissor- cells, respectively (Fig. 5d and **Supplementary Table 4**)

Genes (79): ABLIM3, AK1, ANK1, BIN1, BLCAP, BRI3, BTG1, CACNB1, CCNI, CHRNA1, CIRBP, CLDN5, CLTB, COX6A2, CRIP2, DES, DMPK, EEF1A1, EEF1D, F13A1, FITM1, FTH1, GATD3, GTF3A, HES6, HSPB7, IGFBP5, ITGA7, LSP1, LTAP1, MEF2C, MRAS, MT-ATP6, MT-CO1, MT-CO3, MT-CYB, MT-ND1, MT-ND2, MT-ND4, MT-ND5, MYBPC1, MYH7B, MYL1, MYOM1, NCAM1, NEB, OAZ1, PABPC1, PDLIM3, PHLDA3, POLD2, PRELID1, RAB40B, RAMP1, RASSF4, RNPS1, SELENOW, SEPTIN9, SERINC2, SGCA, SGCD, SH2B2, SHD, SHISA4, SIRT2, SLC40A1, SLN, SOHLH2, SRPK3, SSU72, STAC3, STRADB, THEMIS2, TMEM38A, TTN, WIPF3, YBX1, YBX3, ZNF106
Column: NIHMS1739907-supplement-Supplementary_Table_4.xlsx-2_Signature_genes-Unnamed_1
Caption: genes were differentially expressed in Scissor+ cells over Scissor- cells, respectively (Fig. 5d and **Supplementary Table 4**)

Genes (487): ABCF1, ABRACL, ACAA2, ACAT2, ACOT7, ACTB, ACTL6A, AKIRIN1, AKR1A1, ALDH7A1, ALKBH2, ANP32E, ANXA1, APIP, ARFGAP2, ARHGDIB, ARL2, ARPC1A, ASRGL1, ATAD2, ATIC, ATP2C1, ATP5PD, ATXN10, AURKA, B2M, B3GNT2, BCL2L11, BIRC5, BLMH, BOD1, BRAT1, BUB3, BYSL, C1QBP, C1orf35, C20orf96, C6orf141, CALM2, CALM3, CAPN13, CASC3, CASP8AP2, CBX1, CBX5, CCDC137, CCDC34, CCDC93, CCNB1, CCNB2, CCNG1, CCT2, CCT3, CCT5, CCT6A, CD74, CDC20, CDCA4, CDK1, CDK11B, CDK5RAP2, CDKAL1, CENPF, CENPH, CENPN, CENPU, CENPV, CENPW, CEP170, CEP57L1, CEP70, CFL1, CGAS, CHCHD2, CHMP2B, CHMP5, CHRAC1, CHTOP, CKAP2, CKS1B, CKS2, CLSPN, CMBL, COL9A3, COMMD4, COPRS, COX8A, CSE1L, CSRP2, CSTF3, CTNNA1, CTNNAL1, CTPS1, CTTNBP2NL, CYB5R4, CYCS, DCLRE1C, DDAH2, DDX39A, DDX3X, DDX55, DEK, DHTKD1, DHX9, DKC1, DNAJC7, DPYSL3, DSP, DTYMK, EBNA1BP2, ECT2, EHF, EIF2AK2, EIF4A1, EIF4E2, EIF5A, ELAVL1, ENO1, EPRS1, ETF1, EXTL2, EZH2, FABP5, FAM111A, FAM111B, FBLIM1, FBXO25, FKBP4, FLOT1, FMNL2, FOXI1, FSCN1, FUCA2, FUNDC2, FXN, GABPB2, GID8, GINS2, GLO1, GNB4, GNG4, GNL2, GNL3, GPN3, GRSF1, GRWD1, GSK3B, GSTP1, GTF2F2, GTF2I, GTF3C5, GTF3C6, H1-2, H2AZ1, H3-3B, HARS1, HAUS5, HAUS6, HAX1, HCST, HDAC1, HDAC2, HDDC2, HES6, HIF1A, HINT2, HLA-A, HLTF, HMGA1, HMGB1, HMGB2, HMGB3, HMGN1, HMGN2, HNRNPA2B1, HNRNPA3, HNRNPAB, HNRNPC, HNRNPD, HNRNPM, HNRNPR, HNRNPU, HOXC6, HP1BP3, HSD17B10, HSP90AA1, HSP90AB1, HSPA14, HSPB1, HSPD1, HTATSF1, IARS1, IDH3B, IDI1, IFI27L1, IFI44, IK, IL32, ILF2, ILF3, IMMP1L, IP6K2, ISG15, ISOC1, ITGA6, ITPA, JPT1, KATNA1, KATNBL1, KCTD1, KDM1A, KDM4A, KDSR, KHDRBS1, KIF1A, KIF3A, KIF5B, KNOP1, KNSTRN, KPNA2, KPNB1, KYNU, LARS1, LBR, LCN2, LIG1, LMNA, LMNB1, LRRC8B, LSM2, LSM4, LSM6, LYPLA1, LZIC, MACROH2A1, MACROH2A2, MAD2L1, MAD2L2, MAGOH, MAP2K3, MAPRE1, MARCHF7, MCM7, MDH1, MFAP1, MFHAS1, MIS18A, MORF4L2, MRPL19, MRPL20, MRPS15, MSH2, MTAP, MTRES1, MX1, MYB, MYO1B, MZT1, NAA20, NAA50, NAP1L4, NASP, NDUFAF4, NDUFB11, NDUFB3, NDUFS8, NELFE, NIFK, NIPSNAP2, NME1, NOC2L, NOL10, NOL8, NRDC, NREP, NUCKS1, NUCLEOLIN, NUDT1, NUDT5, NUF2, NUP107, NUP42, NUSAP1, OLA1, OXCT1, PAICS, PAK2, PANK2, PARP1, PCDHB2, PCLAF, PCNA, PDAP1, PDLIM1, PDRG1, PDZK1IP1, PFDN2, PFDN6, PFN2, PGD, PGRMC1, PHACTR4, PHGDH, PIK3R3, PITHD1, PKN2, PLAA, PLEKHB2, PLIN2, PLOD2, PNN, PNPT1, PNRC2, PODXL2, POLR2D, POU2AF3, POU2F3, PPIA, PPIH, PPP2CA, PRAME, PRC1, PRDX1, PREP, PRKDC, PRP4K, PRPF4, PRRC2C, PSIP1, PSMA4, PSMA5, PSMA7, PSMB2, PSMB3, PSMC3, PSMC5, PSMD1, PSMD14, PSMD3, PSMG2, PTBP1, PTMA, PTN, PTPDC1, PTTG1, PUM3, PWP1, RAD21, RAD51AP1, RALGPS2, RALY, RAN, RANBP1, RARRES1, RARS2, RBBP7, RBM3, RBMX, RCC1, RCC2, RETREG1, RFC3, RFC4, RHEB, RIF1, RIGI, RNF168, RNF20, RNF8, RNPEP, ROCK1, RPA1, RPIA, RRM1, RRP1, RUVBL1, S100A9, SAA1, SAE1, SDHB, SEPTIN11, SERBP1, SF1, SF3A3, SFPQ, SIKE1, SLC25A11, SLC25A33, SLPI, SLTM, SMARCC1, SMC1A, SMC2, SMC3, SMC4, SMC6, SMTN, SMU1, SNRNP40, SNRPA, SNRPB, SNRPD1, SNRPD3, SNUPN, SOX2, SPATS2, SPEN, SREK1, SRP9, SRPK1, SRRT, SRSF2, SRSF4, SSRP1, SSX2IP, ST3GAL5, STMN1, STOM, SUPT16H, SYCP2, SYNCRIP, TAF11, TATDN1, TBX3, TCP1, TEAD2, TENT5A, TFB2M, THRAP3, TIMCC, TK1, TLN1, TMEM106C, TMEM11, TMEM14B, TMEM222, TMEM237, TMPO, TOP2A, TOP3A, TOPBP1, TOPORS, TPGS2, TPM2, TPR, TPT1, TPX2, TRMT61B, TSN, TSR2, TUBA1A, TUBA1B, TUBA1C, TUBB, TUBB2B, TUBB4B, TUSC3, TXNRD1, TYMS, UBA5, UBE2C, UBE2J2, UBE2Q2, UBE2S, UBE2T, UBTF, UHMK1, UPF3B, USP48, VCAN, VCP, VRK1, XRCC5, YARS1, YTHDF2, ZBTB35, ZCCHC17, ZFR, ZKSCAN1, ZMPSTE24, ZNF148, ZNF326, ZNF580, ZNF738, ZNG1A, ZWINT, ZZZ3
Column: NIHMS1739907-supplement-Supplementary_Table_2.xlsx-1_Differential_expression_genes-Gene_Symbol
Caption: down-regulated genes were differentially expressed in Scissor+ cells over Scissor- cells (Fig. 3b and **Supplementary Table 2**)

Genes (334): ABCF1, ABRACL, ACAT2, ACOT7, ACTB, ACTL6A, AKIRIN1, AKR1A1, ANP32E, ANXA1, ARL2, ARPC1A, ASRGL1, ATAD2, ATIC, ATP5PD, AURKA, BIRC5, BOD1, BUB3, BYSL, C1QBP, C1orf35, C6orf141, CALM2, CALM3, CBX1, CBX5, CCDC137, CCDC34, CCNB1, CCNB2, CCNG1, CCT2, CCT3, CCT5, CCT6A, CDC20, CDCA4, CDK1, CDK11B, CDKAL1, CENPF, CENPU, CENPW, CEP70, CFL1, CGAS, CHCHD2, CHMP2B, CHMP5, CHTOP, CKAP2, CKS1B, CKS2, CLSPN, COL9A3, COMMD4, COPRS, COX8A, CSE1L, CSTF3, CTNNA1, CTPS1, CYCS, DDAH2, DDX39A, DDX3X, DEK, DHTKD1, DKC1, DNAJC7, DSP, EBNA1BP2, ECT2, EHF, EIF2AK2, EIF4A1, EIF4E2, EIF5A, ELAVL1, ENO1, EPRS1, EXTL2, EZH2, FAM111A, FAM111B, FBLIM1, FBXO25, FKBP4, FLOT1, FOXI1, FSCN1, FUNDC2, GID8, GLO1, GNG4, GNL2, GNL3, GPN3, GSTP1, GTF2F2, GTF3C6, H1-2, H2AZ1, H3-3B, HAX1, HDAC1, HDAC2, HDDC2, HES6, HIF1A, HINT2, HLTF, HMGA1, HMGB1, HMGB2, HMGB3, HMGN1, HNRNPA2B1, HNRNPA3, HNRNPAB, HNRNPC, HNRNPD, HNRNPM, HNRNPR, HNRNPU, HOXC6, HP1BP3, HSD17B10, HSP90AA1, HSP90AB1, HSPA14, HSPB1, HSPD1, HTATSF1, IARS1, IDH3B, IDI1, IFI27L1, IFI44, IK, ILF2, ILF3, IP6K2, ISG15, ITPA, JPT1, KATNA1, KATNBL1, KDM1A, KHDRBS1, KIF5B, KNOP1, KNSTRN, KPNA2, KPNB1, KYNU, LBR, LMNA, LMNB1, LSM2, LSM4, LSM6, LYPLA1, LZIC, MACROH2A1, MAD2L1, MAD2L2, MAGOH, MAP2K3, MAPRE1, MARCHF7, MCM7, MDH1, MFHAS1, MIS18A, MORF4L2, MRPL19, MRPL20, MRPS15, MX1, MZT1, NAA20, NAP1L4, NASP, NDUFAF4, NDUFB11, NDUFB3, NDUFS8, NIFK, NME1, NOC2L, NRDC, NREP, NUCKS1, NUCLEOLIN, NUDT5, NUF2, NUSAP1, OLA1, PAICS, PAK2, PANK2, PARP1, PCLAF, PCNA, PDAP1, PDLIM1, PDRG1, PFDN2, PFDN6, PFN2, PGRMC1, PHGDH, PIK3R3, PITHD1, PLEKHB2, PLIN2, PNN, PNPT1, PNRC2, POU2AF3, PPIA, PPIH, PPP2CA, PRC1, PRDX1, PRKDC, PRRC2C, PSIP1, PSMA4, PSMA5, PSMA7, PSMB2, PSMB3, PSMC3, PSMC5, PSMD1, PTBP1, PTMA, PTTG1, PUM3, RAD21, RAD51AP1, RALGPS2, RALY, RAN, RANBP1, RBM3, RBMX, RCC2, RFC3, RFC4, RHEB, RIGI, RNF20, RPA1, RRM1, RRP1, RUVBL1, SAE1, SDHB, SEPTIN11, SERBP1, SF1, SF3A3, SFPQ, SLC25A11, SMARCC1, SMC2, SMC4, SMC6, SMU1, SNRNP40, SNRPA, SNRPB, SNRPD1, SNRPD3, SPATS2, SREK1, SRP9, SRPK1, SRSF2, SRSF4, SSRP1, STMN1, SUPT16H, SYCP2, SYNCRIP, TAF11, TATDN1, TCP1, TENT5A, TFB2M, THRAP3, TIMCC, TK1, TMEM106C, TMEM11, TMEM14B, TMEM222, TMEM237, TMPO, TOP2A, TPGS2, TPM2, TPR, TPX2, TSN, TUBA1A, TUBA1B, TUBA1C, TUBB, TUBB2B, TUBB4B, TXNRD1, TYMS, UBA5, UBE2C, UBE2J2, UBE2S, UBE2T, UBTF, UHMK1, VCP, VRK1, XRCC5, YARS1, YTHDF2, ZCCHC17, ZKSCAN1, ZMPSTE24, ZWINT
Column: NIHMS1739907-supplement-Supplementary_Table_2.xlsx-2_Signature_genes-TP53_mutation_signature_genes
Caption: down-regulated genes were differentially expressed in Scissor+ cells over Scissor- cells (Fig. 3b and **Supplementary Table 2**)

Genes (169): AEBP1, AK5, ANK2, ANK3, ANKIB1, ANKS1B, ANO4, APBB2, AUTS2, BCAS1, BOK, CAMK2N1, CEP170, CLASP2, CLDN11, CLK1, CLU, CMTM5, CNDP1, CNTNAP4, CREB5, CRYAB, CSRP1, CTNNA3, CYP7B1, DDX17, DHCR24, DLG2, DNAJB1, DNAJB2, DNAJC6, DNM3, DOCK10, DOCK3, DSCAML1, EXOC6B, FAF1, FAM107A, FAM13C, FBXL7, FCHSD2, FHIT, FKBP4, FMNL2, FOLH1, FOS, FRMD4B, FRMD5, FTL, FUT8, GAB2, GFAP, GNAO1, GPRC5B, GRM3, HECW2, HIF3A, HS3ST5, HSP90AA1, HSP90AB1, HSPA1A, HSPA1B, HSPA5, HSPB1, HSPH1, IL1RAPL1, ITPKB, KCNH8, KIF6, KLHL32, LAMP2, LANCL1, LDB3, LDLRAD4, LIMCH1, LINGO1, LPAR1, LSAMP, MACROD2, MAGI1, MAGI2, MARCHF1, MAT2A, MDGA2, MKNK2, MT-ATP6, MT-CO2, MT-CO3, MT-CYB, MT-ND1, MT-ND4, MT3, MYL11, MYRF, NAALADL2, NCKAP5, NDRG1, NDRG2, NKAIN2, NLGN1, NRXN3, NTM, OPALIN, OTUD7A, PCDH9, PDE1A, PDE1C, PDE4B, PDE8A, PER1, PHLPP1, PKP4, PPP1R14A, PPP1R16B, PPP2R2B, PPP2R3A, PRKACB, PSAP, PTBP2, PTGES3, PTK2, PTPRD, PTPRK, QDPR, RAD51B, RANGAP1, RAPGEF3, RAPGEF5, RASGRF2, RELA, RETREG1, RHPN1, S100B, SAMD12, SEC61A1, SECISBP2L, SEPTIN4, SEPTIN7, SH3GL3, SHROOM4, SLC22A17, SLC24A2, SLC26A3, SLC38A2, SLC6A8, SLC7A14, SLCO1A2, SPOCK1, SPP1, SRRM2, ST18, STIP1, STK39, SUMF1, TJP1, TMEFF2, TMEM144, TMEM259, TSPAN5, TTLL7, TXNIP, UBC, VWA8, WASHC1, WSB1, ZBTB20, ZEB2, ZFYVE16, ZNF536
Column: NIHMS1739907-supplement-Supplementary_Table_5.xlsx-1_Oligo_DEGs-Gene_Symbol
Caption: cells and Scissor- cells within each cell type (Fig. 6g; Supplementary Fig. 6b and **Supplementary Table 5**)

Genes (61): AEBP1, BOK, CAMK2N1, CLK1, CLU, CNDP1, CRYAB, CSRP1, DDX17, DHCR24, DNAJB1, DNAJB2, FAM107A, FKBP4, FOS, FTL, GFAP, GPRC5B, HIF3A, HSP90AA1, HSP90AB1, HSPA1A, HSPA1B, HSPA5, HSPB1, HSPH1, ITPKB, LAMP2, LINGO1, MAT2A, MKNK2, MT-ATP6, MT-CO2, MT-CO3, MT-CYB, MT-ND1, MT-ND4, MT3, MYL11, MYRF, NDRG1, NDRG2, PER1, PSAP, PTGES3, QDPR, RANGAP1, RAPGEF3, RELA, RHPN1, SEC61A1, SLC22A17, SLC26A3, SLC38A2, SLC6A8, SPP1, SRRM2, STIP1, TMEM259, UBC, WASHC1
Column: NIHMS1739907-supplement-Supplementary_Table_5.xlsx-2_Oligo_Signature_genes-Oligodendrocytes_molecular_signature_genes
Caption: cells and Scissor- cells within each cell type (Fig. 6g; Supplementary Fig. 6b and **Supplementary Table 5**)

Genes (108): AK5, ANK2, ANK3, ANKIB1, ANKS1B, ANO4, APBB2, AUTS2, BCAS1, CEP170, CLASP2, CLDN11, CMTM5, CNTNAP4, CREB5, CTNNA3, CYP7B1, DLG2, DNAJC6, DNM3, DOCK10, DOCK3, DSCAML1, EXOC6B, FAF1, FAM13C, FBXL7, FCHSD2, FHIT, FMNL2, FOLH1, FRMD4B, FRMD5, FUT8, GAB2, GNAO1, GRM3, HECW2, HS3ST5, IL1RAPL1, KCNH8, KIF6, KLHL32, LANCL1, LDB3, LDLRAD4, LIMCH1, LPAR1, LSAMP, MACROD2, MAGI1, MAGI2, MARCHF1, MDGA2, NAALADL2, NCKAP5, NKAIN2, NLGN1, NRXN3, NTM, OPALIN, OTUD7A, PCDH9, PDE1A, PDE1C, PDE4B, PDE8A, PHLPP1, PKP4, PPP1R14A, PPP1R16B, PPP2R2B, PPP2R3A, PRKACB, PTBP2, PTK2, PTPRD, PTPRK, RAD51B, RAPGEF5, RASGRF2, RETREG1, S100B, SAMD12, SECISBP2L, SEPTIN4, SEPTIN7, SH3GL3, SHROOM4, SLC24A2, SLC7A14, SLCO1A2, SPOCK1, ST18, STK39, SUMF1, TJP1, TMEFF2, TMEM144, TSPAN5, TTLL7, TXNIP, VWA8, WSB1, ZBTB20, ZEB2, ZFYVE16, ZNF536
Column: NIHMS1739907-supplement-Supplementary_Table_5.xlsx-2_Oligo_Signature_genes-Unnamed_1
Caption: cells and Scissor- cells within each cell type (Fig. 6g; Supplementary Fig. 6b and **Supplementary Table 5**)

Genes (47): ABCA2, AEBP1, ANLN, APLP1, B3GAT1, BAIAP3, CD44, CHORDC1, CLK1, CNTN2, CRYAB, CSF1, CSMD1, DNAJA1, DNAJB1, DNAJB2, ELK4, FKBP4, FOS, FRMD8, GFAP, HSP90AA1, HSPA1A, HSPB1, INF2, KIAA0930, LDLR, LGI3, LINGO1, LRRC4C, MAPK11, MRPS15, MT-ATP6, MT-ND4, NCAPH2, OPCML, PIP5K1C, PLOD3, QDPR, RAPGEF3, RELA, SERPINH1, SLC38A2, SPP1, STARD7, TNR, VWA1
Column: NIHMS1739907-supplement-Supplementary_Table_5.xlsx-4_OPCs_DEGs-Gene_Symbol
Caption: cells and Scissor- cells within each cell type (Fig. 6g; Supplementary Fig. 6b and **Supplementary Table 5**)

Genes (43): ABCA2, AEBP1, ANLN, APLP1, B3GAT1, BAIAP3, CD44, CHORDC1, CLK1, CNTN2, CRYAB, CSF1, DNAJA1, DNAJB1, DNAJB2, ELK4, FKBP4, FOS, FRMD8, GFAP, HSP90AA1, HSPA1A, HSPB1, INF2, KIAA0930, LDLR, LGI3, LINGO1, MAPK11, MRPS15, MT-ATP6, MT-ND4, NCAPH2, PIP5K1C, PLOD3, QDPR, RAPGEF3, RELA, SERPINH1, SLC38A2, SPP1, STARD7, VWA1
Column: NIHMS1739907-supplement-Supplementary_Table_5.xlsx-5_OPCs_Signature_genes-OPCs_molecular_signature_genes
Caption: cells and Scissor- cells within each cell type (Fig. 6g; Supplementary Fig. 6b and **Supplementary Table 5**)

Genes (40): CASTOR1, CSDC2, DDAH1, DIO2, ENTPD1, ERBB4, FRMD4A, GABRB1, GFAP, GLI3, GLUD1, GPC5, GPM6A, GPR39, GRAMD1B, GRIA2, GRM3, HNRNPLL, IDH3G, KCNB2, LRRC7, MGAT4C, NKAIN3, NRXN1, NTRK2, PAK3, PCTP, PDE4D, RBMS3, SGCD, SLC12A8, SLC1A2, SLC4A4, SPTBN2, ST6GALNAC5, TENM2, VIP, WIF1, WNT2B, ZSCAN31
Column: NIHMS1739907-supplement-Supplementary_Table_5.xlsx-7_Astrocytes_DEGs-Gene_Symbol
Caption: cells and Scissor- cells within each cell type (Fig. 6g; Supplementary Fig. 6b and **Supplementary Table 5**)

Genes (39): CASTOR1, CSDC2, DDAH1, DIO2, ENTPD1, ERBB4, FRMD4A, GABRB1, GLI3, GLUD1, GPC5, GPM6A, GPR39, GRAMD1B, GRIA2, GRM3, HNRNPLL, IDH3G, KCNB2, LRRC7, MGAT4C, NKAIN3, NRXN1, NTRK2, PAK3, PCTP, PDE4D, RBMS3, SGCD, SLC12A8, SLC1A2, SLC4A4, SPTBN2, ST6GALNAC5, TENM2, VIP, WIF1, WNT2B, ZSCAN31
Column: NIHMS1739907-supplement-Supplementary_Table_5.xlsx-8_Astrocytes_Signature_genes-Unnamed_1
Caption: cells and Scissor- cells within each cell type (Fig. 6g; Supplementary Fig. 6b and **Supplementary Table 5**)

Genes (407): ABHD3, ABL2, ACTB, ACTG1, ADAM15, ADAM9, ADAR, AGRN, AKAP1, AKAP13, AKAP9, ALDOA, ANKRD11, APH1A, APP, AQP3, ARHGAP4, ARHGEF12, ARID1A, ARID4B, ARL5A, ARL6IP5, ASH1L, ASPH, ATF6, ATF6B, ATF7IP, ATG4B, ATP11A, ATP1A1, ATP1B1, ATP2A2, ATP6AP1, B4GALT3, BAZ1A, BAZ2A, BAZ2B, BCAM, BECN1, BFAR, BIRC6, BMPR2, BNIP3, BPTF, BRD2, BRD4, BRD9, C19orf25, C1orf56, C6orf62, C6orf89, CALM2, CCAR1, CCNL1, CCNL2, CD47, CD7, CD81, CDC50A, CDH1, CDK12, CDK5RAP3, CELF1, CFL1, CHD2, CHD4, CHD6, CHORDC1, CLDN4, CLIP1, CLSTN1, CMTM8, COA4, COPA, COX14, COXFA4L2, CPD, CPTP, CSNK1E, CTDNEP1, CTNNB1, CTNND1, CTSA, CTSD, CTSH, CTSZ, CUTA, DAG1, DAXX, DDX17, DEPP1, DGCR2, DHX36, DNAH5, DNTTIP1, DPM3, DUSP1, DYNC2I1, EFCAB14, EFNA1, EGR1, EI24, EIF4G1, EMC3, ENO1, ERBB2, ERBB3, ERLEC1, EVA1A, EXOC7, FAM162A, FAM174A, FBP1, FNBP4, FOS, FOSB, FTH1, GAPDH, GCC2, GCHFR, GDE1, GDF15, GLG1, GOLGB1, GOLM1, GPATCH8, GPCPD1, GRAMD1A, GRINA, GRN, H1-10, HDAC2, HDGF, HELZ2, HERPUD1, HEXIM1, HGS, HLA-A, HLA-DRB1, HOOK2, HSPA1A, HSPA1B, HSPG2, HTATIP2, IFNAR2, IFNGR1, IL6ST, INSR, INTS6, IQGAP1, IRF2BP2, ITFG1, ITGA3, ITPR3, JMJD1C, JUN, KDM5B, KLF6, KMT2C, KMT2E, KRTCAP3, LAMB3, LAPTM4B, LARP1, LCOR, LDHA, LMAN1, LPCAT1, LPIN1, LPP, LRIG3, LTBP3, LTBR, MACF1, MAP3K2, MAP4K4, MARCHF6, MBNL1, MDM4, MED13, MET, MEX3A, MIA3, MIDN, MKNK2, MLLT6, MLXIP, MPHOSPH10, MPZL1, MRPL24, MRPL33, MSL1, MSRB2, MT-ATP6, MT-CO1, MT-CO2, MT-CO3, MT-CYB, MT-ND1, MT-ND2, MT-ND3, MT-ND4, MT-ND5, MT-ND6, MUC1, MYDGF, N4BP2L2, NABP1, NAPSA, NBEAL1, NBL1, NCLN, NCOA3, NCSTN, NDUFA13, NDUFAF8, NECTIN2, NFKBIZ, NICOL1, NIPBL, NKTR, NME3, NOP16, NUBP2, NUDT3, NUMA1, ODF2L, ORMDL1, OS9, OSBPL1A, PAFAH1B2, PARP14, PAWR, PAXX, PBXIP1, PCMTD1, PET100, PEX13, PGK1, PIM3, PKM, PLD3, PLEKHJ1, PLPP2, PLXNB2, PNISR, POGZ, POLR2B, PPP1R10, PPP1R15A, PRRC2A, PRRC2B, PRSS8, PSAP, PTGES3, PTGS2, PTK7, PTMA, PTPN12, PTPRF, QSOX1, QTRT1, RAB11FIP1, RAB34, RAD51C, RAN, RASD1, RBM4, RBM6, RBPJ, RDH11, REEP3, REL, RETREG2, RGS2, RHOB, RHOBTB3, RICTOR, RIF1, RNF115, RNF145, RNF149, RNF213, RO60, RRBP1, RSF1, SAA1, SAT1, SCNN1A, SCYL1, SDC1, SDC4, SDCCAG8, SEC31A, SEC61A1, SEPTIN9, SERINC1, SETD5, SEZ6L2, SFSWAP, SFTPB, SGK1, SGTA, SLC12A7, SLC25A36, SLC25A37, SLC34A2, SLC38A10, SLC38A2, SLC39A1, SLC39A7, SLC43A3, SLC44A1, SMG7, SMPDL3A, SNRNP200, SNRNP70, SNX27, SPINK1, SPINT1, SPTSSA, SREK1, SRSF6, ST14, STAT2, STAT3, STAT6, STK4, STMN1, STX10, STX16, SUB1, SUMF2, SYMPK, SYNE2, TAGLN2, TAOK1, TAPBP, TASOR2, TBCC, TBL1XR1, TEX264, TFCP2L1, TGOLN2, TIMP2, TLE5, TM9SF2, TMBIM4, TMCO1, TMED4, TMEM106B, TMEM165, TMEM219, TMEM259, TMEM41A, TMEM54, TMEM63A, TMEM87A, TMEM98, TMSB10, TMX4, TNFRSF18, TNFRSF1A, TNFRSF21, TNFSF10, TNRC6A, TNRC6B, TOB1, TOB2, TOMM22, TOR1AIP2, TOR3A, TPI1, TRIM27, TRIM56, TRIP12, TSC22D3, TSPAN3, TUBB, TUG1, TUT4, TXNIP, TYROBP, UBA6, UBE2Z, UBN1, UGCG, UHMK1, URI1, USP34, VEGFA, VEZT, VMP1, VOPP1, WFDC2, WSB1, XIAP, YTHDC1, ZC3H11A, ZC3H13, ZFP36, ZFP36L1, ZFTRAF1, ZMYND8, ZNF106, ZNF292, ZNF451
Column: NIHMS1739907-supplement-Supplementary_Table_1.xlsx-1_Differential_expression_genes-Gene_Symbol
Caption: were differentially expressed in Scissor_WS cells over all other cells, respectively (Fig. 2d and **Supplementary Table 1**)

Genes (23): ACTB, ACTG1, ALDOA, BNIP3, CALM2, CFL1, COXFA4L2, ENO1, FAM162A, GAPDH, HDAC2, LDHA, PGK1, PKM, PTGES3, PTMA, RAN, STMN1, SUB1, TAGLN2, TMSB10, TPI1, TUBB
Column: NIHMS1739907-supplement-Supplementary_Table_1.xlsx-2_Signature_genes-Lung_cancer_signature_genes
Caption: were differentially expressed in Scissor_WS cells over all other cells, respectively (Fig. 2d and **Supplementary Table 1**)

Genes (6): E2F1, HINFP, INSM1, NFYA, SP1, ZNF354C
Column: NIHMS1739907-supplement-Supplementary_Table_1.xlsx-4_Enriched_motifs-TF
Caption: were differentially expressed in Scissor_WS cells over all other cells, respectively (Fig. 2d and **Supplementary Table 1**)

Genes (262): ABCA2, ABCD2, ABI3, ACP3, ACTN4, ACTR1A, ADGRG1, ADGRG5, ANAPC1, ANAPC2, ANKDD1A, ANXA6, APOBEC3G, ARAP2, ARF3, ARHGAP35, ASXL2, ATCAY, ATG2A, ATN1, ATP2B4, ATR, ATXN1, ATXN2, B2M, B3GNT7, BCOR, BRD1, BSG, C1orf141, CABIN1, CABP4, CASZ1, CBLB, CCDC141, CCR5, CCR7, CCSER1, CD27, CD7, CD8A, CDK2AP2, CDK6, CEP120, CEP162, CEP350, CIBAR2, CLASP2, CLSTN3, CNOT1, CNOT4, CRIM1, CSF1, CTLA4, CTSD, CXCR4, CYB5B, CYP2W1, CYP51A1, DDX60, DGKZ, DOT1L, DROSHA, DTHD1, DUSP1, DUSP4, E2F3, EEF1A1, EEF1B2, EEF1G, EEF2, EIF1, EIF4B, ERV3-1, ETV1, FABP5, FAM219B, FAM53B, FAU, FCRL3, FGB, FOS, FOXN2, FRYL, FTH1, FTL, GABARAP, GALNT1, GATD1, GBP3, GBP7, GNAT1, GNB1, GOLGA6L6, GOLPH3, GPLD1, GPR183, GRAMD4, GRINA, GSE1, GTF3C1, H3-5, HAVCR2, HCFC1, HECTD4, HLA-DPA1, HLA-DQB2, HLA-DRB1, HLA-DRB5, HNRNPH1, HNRNPLL, HTT, IGF2R, IL2RB, IL7R, INPP5F, IRAG1, ITM2A, ITPR1, JAK2, JAKMIP1, JUNB, KCNK2, KIF21A, KLRC1, LAG3, LASP1, LAYN, LDHAL6A, LIPG, LPXN, LRRC37A, LRRC37A3, LYST, MAML1, MAPK8IP3, MAPKAPK2, MBNL3, MCOLN2, METTL21A, MGRN1, MNT, MRPL19, MTMR3, MTOR, MYH11, MYL10, NAB1, NACA, NBEAL2, NBL1, NBPF3, NCOA2, NEK4, NKG7, NOTCH1, NPRL3, NSF, ODF2L, OPRM1, ORAI2, ORC4, OSBPL3, OXTR, PABPC1, PAM, PCED1B, PDCD1, PKD1, PLAC8, PLCXD3, POTEE, PPP6R2, PRAP1, PREX1, PRF1, PRKAA2, PRKCH, PRKCI, PROSER1, PRR11, PRR14, PRR27, PSMB9, PSTPIP1, PTK2B, PTMA, PTMS, PTPA, PTPN11, PXMP4, QPCTL, QTMAN, RAB1B, RAB37, RACK1, RASAL3, RCC2, RNF135, SAMD9, SARAF, SASH3, SEC31B, SELL, SHISA9, SIGLEC14, SIRPG, SLC24A4, SLC67A2, SLF1, SLFN11, SLFN12, SMARCB1, SMC4, SMIM14, SNX15, SPDYE6, SRGAP3, STARD9, TAF5L, TBC1D2B, TBK1, TCF7, TLL2, TMEM8B, TMSB10, TMSB4X, TNFAIP8L2-SCNM1, TNIP3, TOX, TOX2, TPCN1, TPR, TPT1, TRAF3IP2, TRIM25, TRRAP, TSC22D3, TSPOAP1, TTN, TTYH3, TXNIP, UBA52, UBASH3B, UBE4B, UPK3B, USP47, WHRN, WWC3, XPNPEP3, YARS1, ZFP3, ZFP36L2, ZNF442, ZNF577, ZNF600, ZNF638, ZNF675, ZNF676, ZNF678, ZNF680, ZNF808
Column: NIHMS1739907-supplement-Supplementary_Table_3.xlsx-1_Differential_expression_genes-Gene_Symbol
Caption: and 120 down-regulated differential expression genes were identified in Scissor_FR cells (Fig. 4d and **Supplementary Table 3**)

Genes (15): CCR7, CXCR4, CYP51A1, DUSP1, FOS, GPR183, HNRNPH1, IL7R, JUNB, PLAC8, SELL, SMIM14, TCF7, TNFAIP8L2-SCNM1, ZFP36L2
Column: NIHMS1739907-supplement-Supplementary_Table_3.xlsx-2_Signature_genes-immunotherapy_responsive_signature_genes
Caption: and 120 down-regulated differential expression genes were identified in Scissor_FR cells (Fig. 4d and **Supplementary Table 3**)

Genes (114): ABCA2, ABCD2, ABI3, ACTN4, ACTR1A, ADGRG1, ANXA6, APOBEC3G, ARAP2, ARF3, ASXL2, ATG2A, ATP2B4, BCOR, BSG, CBLB, CCDC141, CCR5, CD27, CD7, CD8A, CDK2AP2, CDK6, CNOT1, CNOT4, CSF1, CTLA4, CTSD, CYB5B, DDX60, DGKZ, DROSHA, DTHD1, DUSP4, E2F3, ETV1, FABP5, FAM219B, FAM53B, FCRL3, FOXN2, FRYL, GABARAP, GALNT1, GBP3, GNB1, GOLPH3, GSE1, HAVCR2, HCFC1, HLA-DPA1, HLA-DQB2, HLA-DRB1, HLA-DRB5, HNRNPLL, IL2RB, INPP5F, ITM2A, JAK2, JAKMIP1, LAG3, LASP1, LAYN, LPXN, LYST, MAML1, MCOLN2, MGRN1, NAB1, NBEAL2, NCOA2, NKG7, NOTCH1, NSF, OSBPL3, PAM, PCED1B, PDCD1, PREX1, PRF1, PRKCH, PROSER1, PRR14, PSMB9, PSTPIP1, PTK2B, PTMS, PTPA, PTPN11, QTMAN, RAB1B, RAB37, RASAL3, RCC2, SAMD9, SASH3, SIRPG, SLF1, SLFN11, SMARCB1, SMC4, TBC1D2B, TBK1, TOX, TOX2, TPR, TSPOAP1, TTN, TTYH3, USP47, WHRN, WWC3, YARS1, ZNF638
Column: NIHMS1739907-supplement-Supplementary_Table_3.xlsx-2_Signature_genes-Unnamed_1
Caption: and 120 down-regulated differential expression genes were identified in Scissor_FR cells (Fig. 4d and **Supplementary Table 3**)

Paper: PMC9010342
